Paper: PMC8314639
Source: Rummagene, which extracts columns of genes from supplementary tables. Genes are given as human symbols even where the study used another organism, and not in the table's order.

Column: 12967_2021_2996_MOESM1_ESM.xlsx-original_proteinGroups-Gene_names
Caption: Proteomics analysis has identified nearly 2000 proteins in AF during the past 20 years [**1**]  Additional file 1. Human AF protein groups
Genes (1091): A1BG A2M A2ML1 AARS1 ABHD14B ABI3BP ACAN ACE ACE2 ACSL4 ACTB ACTG1 ACTN1 ACTN4 ACVR1B ADA2 ADAM10 ADAM12 ADAM15 ADAM17 ADAM9 ADAMDEC1 ADAMTS1 ADAMTS15 ADAMTS2 ADAMTS3 ADAMTS4 ADAMTS5 ADAMTSL3 ADAMTSL4 ADAMTSL5 ADGRG1 ADGRL1 ADGRL2 ADPRS AEBP1 AFM AFP AGO4 AGRN AGT AHNAK AHSA1 AHSG AIF1L AKAP12 AKR1A1 ALCAM ALDH3B1 ALDOA ALDOB ALDOC ALOX12 ALPP AMBP AMOTL2 ANAPC5 ANGPT2 ANGPTL1 ANGPTL2 ANPEP ANTXR1 ANXA1 ANXA11 ANXA13 ANXA3 ANXA4 ANXA5 ANXA6 AOC1 AOC3 APLP1 APLP2 APOA1 APOA2 APOA4 APOB APOC1 APOC2 APOC3 APOD APOE APOF APOH APOL1 APOM APP ARHGAP1 ARHGDIA ARHGDIB ARPIN ARRDC1 ASAH2 ASGR2 ASPH ATF6 ATP1B1 ATP2B4 ATP5F1A ATP5F1B ATRN AXL AZGP1 B2M B3GNT2 B4GALT1 B4GAT1 BAIAP2 BAMBI BASP1 BAX BCAM BCL2L13 BDH2 BIN1 BLMH BLVRB BMP1 BMPR2 BOC BOLA2 BPGM BPIFA1 BPIFB1 BPNT1 BPNT2 BSG BST1 BTD C1QB C1QC C1R C1RL C1S C1orf116 C2 C3 C4A C4B C5 C6 C7 C8A C8B C8G C9 CA1 CADM1 CADM3 CADM4 CALML5 CALR CAMK2D CAND1 CANT1 CANX CAP1 CAPG CAPN2 CAPNS1 CAPS CAPZA1 CAPZB CAST CAT CAVIN1 CBLN4 CBR1 CCDC80 CCER2 CCN2 CCN5 CD109 CD14 CD163 CD226 CD248 CD27 CD300A CD320 CD36 CD40 CD44 CD55 CD59 CD5L CD7 CD81 CD84 CD93 CDA CDC42 CDH1 CDH11 CDH13 CDH15 CDH16 CDH17 CDH2 CDH3 CDH4 CDH5 CDH6 CDH7 CDH8 CDHR2 CDHR5 CDON CDSN CEACAM7 CEL CELSR1 CEMIP2 CFB CFD CFH CFHR1 CFHR2 CFI CFL1 CHI3L1 CHIT1 CHKB CHL1 CHMP5 CHPF CHRD CHRDL1 CHRDL2 CHST3 CIB1 CILP CILP2 CKB CLCA1 CLEC14A CLEC3B CLIC1 CLIC3 CLIC4 CLIC5 CLIP1 CLMP CLPS CLSTN1 CLTC CLU CNBP CNDP1 CNDP2 CNN3 CNOT12 CNP CNPY2 CNTFR CNTN4 CNTN6 COL11A1 COL11A2 COL12A1 COL14A1 COL15A1 COL16A1 COL17A1 COL18A1 COL1A1 COL1A2 COL2A1 COL3A1 COL4A2 COL5A1 COL5A2 COL5A3 COL6A1 COL6A2 COL6A3 COL9A2 COL9A3 COLEC10 COLEC11 COLEC12 COMP COPZ1 COTL1 CP CPA2 CPB2 CPM CPNE3 CPPED1 CPQ CRABP1 CRABP2 CREB3L2 CREG1 CRIM1 CRIP2 CRISP3 CRISPLD1 CRISPLD2 CRK CRKL CRNN CRTAC1 CRYZ CSF1R CSPG4 CST3 CST6 CSTB CTBS CTHRC1 CTSA CTSB CTSC CTSD CTSH CTSL CTSS CTSZ CUBN CUTA CUX1 CYRIB DAG1 DBNL DCHS1 DCTN2 DDAH1 DDAH2 DDR1 DES DKK1 DKK3 DLD DLK1 DLK2 DMBT1 DMP1 DNAJC9 DNASE1 DNER DNPEP DPP3 DPP4 DPYSL2 DPYSL3 DPYSL4 DSC1 DSC2 DSC3 DSG1 DSG2 DSG3 DSP DSTN EBI3 ECI1 ECM1 ECM2 EDA2R EEA1 EEF1B2 EEF1G EEF2 EFEMP1 EFEMP2 EFNB1 EFNB2 EGFR EHD1 EHD4 EIF3G ELN EMC10 EMILIN1 EMILIN2 EMILIN3 EML2 ENDOD1 ENDOU ENG ENO1 ENO2 ENOPH1 ENPEP ENPP2 ENPP3 ENPP7 EPB41L2 EPCAM EPDR1 EPHA4 EPHA5 EPHB2 EPHB4 EPPK1 EPS15 EPS15L1 EPS8 EPS8L2 EPS8L3 ERAP1 ERCC6L2 ERO1A ERP44 ERVMER34-1 ESAM EVPL EWSR1 EXT2 EXTL2 EZR F10 F11R F12 F13A1 F2 F3 FABP1 FABP3 FABP5 FABP7 FAH FAM3B FAM3C FAT4 FBLN1 FBLN2 FBLN5 FBN1 FBN2 FBP1 FCGBP FCGR2A FCGR3A FETUB FGA FGB FGFR1 FGFR2 FGG FGL2 FKBP1A FKBP4 FLNA FLNB FLNC FLOT1 FLRT3 FLT1 FMOD FN1 FNDC1 FOLR1 FREM1 FREM2 FSCN1 FSTL1 FSTL3 FTL FUBP1 FZD6 GAA GALNT7 GAPDH GAS1 GBE1 GC GDF15 GDI1 GDI2 GGACT GGCT GGH GGT5 GKN1 GLB1 GLIPR2 GLOD4 GLRX GLUL GM2A GMFB GMFG GNA11 GNAS GNB1 GNG12 GNS GOLIM4 GOLM1 GORASP2 GOT1 GPI GPNMB GPRC5B GPX3 GRB2 GRN GSN GSR GSS GSTP1 HABP2 HAPLN1 HAVCR2 HBB HEBP1 HEBP2 HGF HLA-C HMCN1 HNMT HNRNPA3 HNRNPK HNRNPU HP HPD HPR HPX HRG HS1BP3 HSP90AA1 HSP90B1 HSPA13 HSPA4 HSPA5 HSPA8 HSPB1 HSPD1 HSPG2 HTRA1 HTRA3 HTRA4 HYOU1 ICAM1 ICAM2 ICOSLG IDH1 IFI35 IGDCC4 IGF2 IGF2R IGFALS IGFBP1 IGFBP2 IGFBP3 IGFBP4 IGFBP5 IGFBP6 IGFBP7 IGFBPL1 IGL IGSF1 IL18 IL1R2 IL1RN IL33R IL6ST ILF2 IMPDH2 INHA IQGAP1 ISLR ISM2 ITFG1 ITGA1 ITGAV ITGB1 ITGB6 ITGBL1 ITIH1 ITIH2 ITIH3 ITIH4 ITIH5 IVL JAM2 JAM3 JCHAIN JPT1 JUP KAZALD1 KCTD12 KISS1 KITLG KLKB1 KNG1 LAIR1 LAMA2 LAMA3 LAMA5 LAMB1 LAMB2 LAMB3 LAMC1 LAMC2 LAMC3 LAMTOR5 LASP1 LBP LCAT LCN15 LCN2 LCP1 LCT LDHA LDHB LDLR LGALS1 LGALS3 LGALS3BP LGALS7 LGMN LHFPL2 LHPP LMAN2 LMNA LMNB1 LMNB2 LRG1 LRP1 LRRC57 LRTM1 LSAMP LSM5 LSR LTA4H LTBP1 LTBP2 LTBP4 LTF LUM LY6G6C LY6H LYPD2 LYPD3 LYVE1 MACROH2A1 MAN1A1 MAN2A1 MANBA MAPK1IP1L MASP1 MATN2 MATN3 MATN4 MCAM MDH1 MDH2 MDK MEGF6 MEGF8 MELTF MEP1A MESD MFAP4 MFAP5 MFGE8 MGAT1 MINPP1 MLEC MME MMP19 MMP2 MMRN1 MPO MPRIP MRC2 MSLN MSN MTAP MTPN MUC1 MUC13 MUC16 MUC17 MUC2 MUC4 MUC5AC MUC5B MUC6 MXRA5 MXRA8 MYH10 MYH14 MYH9 MYL6 MYO15B MYO1C MYO1D MYOC NAALAD2 NAGA NAGLU NAMPT NAXE NCAM2 NDRG2 NECTIN1 NECTIN2 NECTIN4 NEDD8 NEGR1 NEO1 NES NFASC NGFR NHERF1 NHERF2 NIBAN2 NID1 NID2 NIF3L1 NME1 NOTCH2 NOTCH3 NOTUM NPC1 NPC1L1 NPC2 NPDC1 NPTX1 NRCAM NRP1 NRP2 NRXN1 NSFL1C NT5E NTM NUCB1 NUCB2 NUCLEOLIN NUDT5 NUMA1 NUTF2 OBP2A OLFM4 OLFML2B OLFML3 ORM1 ORM2 OSCAR OSMR OTUB1 P4HB PACSIN2 PAEP PAFAH1B2 PAGE4 PALM PAM PAPPA2 PARK7 PBLD PCBP1 PCDH1 PCDH10 PCDH12 PCDH7 PCDHAC2 PCMT1 PCOLCE PCSK1N PDCD5 PDCD6 PDCD6IP PDGFB PDIA4 PDIA6 PDLIM1 PDLIM2 PDLIM5 PEBP1 PENK PEPD PFDN6 PFN1 PGK1 PGLS PGLYRP2 PI16 PI3 PIGR PIK3IP1 PITPNA PKM PLA2G7 PLAUR PLCB3 PLEC PLEKHO2 PLG PLIN3 PLOD1 PLOD3 PLS3 PLTP PLXNB2 PNP PON1 PPBP PPIA PPIB PPL PPP1R14B PPP1R7 PPP2R1A PRAP1 PRDX1 PRDX2 PRDX3 PRDX5 PRDX6 PREP PRG2 PRG4 PRKCSH PRL PRNP PROCR PROM1 PROM2 PROS1 PRRC1 PRRT3 PRSS35 PRSS8 PSAP PSG1 PSG2 PSG5 PSG9 PSMA1 PSMA4 PSMA5 PSMB1 PSMD6 PSME1 PSMF1 PTBP1 PTGDS PTK7 PTMA PTPA PTPRF PTPRG PTPRJ PTPRM PTPRS PTTG1IP PVR PXDN PZP QPCT QPRT QSOX1 RAB13 RAB1A RAB5A RAB7A RBMX2 RBP1 RBP4 RCN1 RCN3 RDX REN RETN REXO2 RGN RNASE1 RNASE2 RNASE4 RNASET2 ROBO4 ROR1 RPL18 RPN2 RPS3A RRBP1 RTN4R RTN4RL2 S100A10 S100A11 S100A14 S100A16 SAA4 SBSN SCARB1 SCEL SCGB1A1 SCUBE1 SCUBE2 SDC1 SDCBP SDF4 SECTM1 SELENBP1 SELENOM SELENOP SELL SEMA7A SERPINA1 SERPINA10 SERPINA3 SERPINA4 SERPINA5 SERPINA6 SERPINA7 SERPINB1 SERPINB12 SERPINB13 SERPINB2 SERPINB3 SERPINB4 SERPINB6 SERPINB9 SERPINC1 SERPIND1 SERPINE1 SERPINE2 SERPINF1 SERPINF2 SERPING1 SERPINH1 SEZ6L2 SFN SFRP1 SFTPB SFTPC SFTPD SH3BGRL SH3BGRL3 SH3GL1 SHBG SHISA5 SI SIGLEC7 SKP1 SLC1A5 SLC22A9 SLC25A25 SLC28A1 SLC2A1 SLC38A10 SLC39A10 SLC3A1 SLC3A2 SLC44A4 SLC46A1 SLCO4C1 SLIT3 SLPI SLTM SMPDL3B SNAP23 SNCG SNX18 SOD1 SOD3 SPARC SPARCL1 SPINK1 SPINK5 SPINT1 SPINT2 SPON1 SPP1 SPRR1A SPRR2F SPRR3 SPTAN1 SPTBN1 SRI SSC5D STAB1 STC1 STIP1 STMN1 STOM STX3 STXBP2 SUSD2 SUSD5 SVEP1 TAGLN TAGLN2 TBCA TES TF TFF1 TFF2 TFPI TGFBI TGFBR3 TGM1 TGM2 TGM3 TGOLN2 THBS2 THY1 TIMP1 TIMP2 TKT TLN1 TMEM132A TMEM132C TMEM59 TMOD3 TMPRSS11B TMSB4X TNC TNFRSF11A TNFRSF12A TNFRSF14 TNFRSF19 TNFRSF1A TNFRSF1B TNFRSF8 TNXB TOM1 TP53I3 TPD52L2 TPI1 TPM1 TPM3 TPM4 TPPP3 TPR TPT1 TRAF7 TRIM29 TSG101 TSTD1 TTN TTR TTYH3 TUBB TWF2 TWSG1 TXN TXNDC12 TXNDC5 TXNL1 TXNRD1 TYMP TYRO3 UBA1 UBE2L3 UBR2 UGDH UGGT1 UMOD UPK1B UPK3B UPK3BL1 USH1C USP14 USP33 VANGL1 VASN VCAM1 VCAN VCL VCP VIL1 VIM VMA12 VNN1 VPS28 VPS37B VSIG4 VTA1 VTN VWA1 VWF WARS1 WDR1 WFDC2 WNT5B XPNPEP2 YWHAB YWHAE YWHAG YWHAH YWHAQ YWHAZ ZC3HAV1 ZNF185

Column: 12967_2021_2996_MOESM1_ESM.xlsx-bound_proteinGroups-Gene_names
Caption: Proteomics analysis has identified nearly 2000 proteins in AF during the past 20 years [**1**]  Additional file 1. Human AF protein groups
Genes (107): A1BG A2M ADAMTS1 AFP AGT AHSG AMBP ANPEP APOA1 APOA4 APOB APOC1 APOC3 APOD APOE APOH ATRN AZGP1 BMP1 BPIFA1 BPIFB1 C1R C3 C4A C5 C7 C8A C9 CD14 CD36 CEL CFH CFHR2 CLCA1 CLU CP CPA1 CPZ CSTB DMBT1 DPP4 EFEMP1 F12 FBLN1 FCGBP FGA FGB FGG FLT1 FN1 FSTL3 GC HBB HGF HPX HRG HSP90B1 IGFBP1 IGFBP3 IGL ITIH2 ITIH4 KLKB1 KNG1 LAMC1 LAMC2 LBP LCN2 LDHB LGALS3BP LRG1 LUM LYVE1 MAN1A1 MUC5AC NT5E ORM1 ORM2 PAEP PBLD PGK1 PGLYRP2 PIGR PLG PLTP PON1 POSTN PRG2 PRSS3 PZP QSOX1 RBP4 SERPINA1 SERPINA3 SERPINA6 SERPINC1 SERPINE2 SERPINF2 SERPING1 SFTPB SI TF TGFBI TGM7 TMPRSS15 TTR VTN

Column: 12967_2021_2996_MOESM1_ESM.xlsx-flow_through_proteinGroups-Gene_names
Caption: Proteomics analysis has identified nearly 2000 proteins in AF during the past 20 years [**1**]  Additional file 1. Human AF protein groups
Genes (1625): A1BG A2M A2ML1 AADAT AARS1 ABCA13 ABCA7 ABCC2 ABCF1 ABHD14A ABHD14B ABI3BP ABRACL ACAN ACAT2 ACE ACE2 ACO1 ACP3 ACSL4 ACTB ACTBL2 ACTG1 ACTN1 ACTN4 ACTR2 ACTR3 ACY1 ADAM10 ADAM12 ADAM15 ADAM19 ADAM22 ADAM9 ADAMDEC1 ADAMTS1 ADAMTS2 ADAMTS3 ADAMTS5 ADAMTS8 ADAMTSL1 ADAMTSL3 ADAMTSL4 ADAMTSL5 ADGRA2 ADGRF5 ADGRG1 ADGRG6 ADGRG7 ADGRL1 ADGRL2 ADGRL3 ADH5 ADIPOQ ADPRS ADSS2 AEBP1 AFM AFP AGA AGR3 AGRN AGT AHCY AHNAK AHNAK2 AHSA1 AHSG AHSP AIF1L AKR1A1 ALAD ALCAM ALDH1A1 ALDH1L1 ALDH3B1 ALDOA ALDOB ALDOC ALOX12 ALPI ALYREF AMBP AMH ANG ANGPT2 ANGPTL1 ANGPTL2 ANGPTL4 ANGPTL6 ANKS4B ANPEP ANTXR1 ANXA1 ANXA11 ANXA13 ANXA3 ANXA4 ANXA5 ANXA6 AOC1 AOC3 AP1AR AP1B1 AP1G1 AP2A1 AP2A2 AP2B1 APCS APEX1 APLP1 APLP2 APOA1 APOA2 APOA4 APOB APOC3 APOE APOH APOL1 APP APRT AREG ARF6 ARHGAP1 ARHGDIA ARHGDIB ARL3 ARPC1A ARPC2 ARRB1 ARSA ART3 ASAH1 ASGR2 ASL ASPH ASS1 ATF6B ATIC ATP1A1 ATP2B4 ATP5F1B ATP6AP1 ATP6AP2 ATP6V0D1 ATP6V1A ATRN AXL AZGP1 B2M B3GNT2 B3GNT3 B3GNT7 B3GNT8 B4GALT1 B4GALT4 B4GAT1 BAG3 BAIAP2 BAIAP2L1 BAMBI BASP1 BAX BCAM BCAT1 BCHE BGN BID BIN1 BLMH BLVRB BMP1 BMP2 BMPR2 BOC BPIFA1 BPIFB1 BPIFB2 BPNT1 BPNT2 BROX BSG BST1 BTD C16orf89 C1QA C1QB C1QC C1QTNF6 C1R C1RL C1S C1orf116 C2 C3 C3AR1 C4A C4B C4BPA C5 C6 C7 C8A C8B C8G C9 CA1 CA12 CA13 CAB39 CAB39L CACHD1 CACNA2D1 CACNA2D2 CADM1 CADM4 CALML3 CALML5 CALR CALU CAMK2G CAMP CAND1 CANX CAP1 CAPG CAPN1 CAPN2 CAPNS1 CAPNS2 CAPS CAPZA1 CAPZB CASP14 CAST CAT CAVIN1 CBR1 CCDC126 CCDC6 CCDC80 CCL15 CCN2 CCN4 CCN5 CCT5 CCT6A CCT8 CD109 CD14 CD163 CD177 CD226 CD248 CD276 CD300A CD320 CD36 CD44 CD46 CD55 CD58 CD59 CD5L CD7 CD81 CD84 CD93 CD99 CDC42 CDH1 CDH11 CDH13 CDH15 CDH16 CDH17 CDH2 CDH3 CDH4 CDH5 CDH6 CDH8 CDHR2 CDHR3 CDHR5 CDON CDSN CEACAM7 CEL CELA3A CEMIP CEMIP2 CES1 CFAP20 CFB CFD CFH CFHR1 CFHR2 CFHR5 CFI CFL1 CFP CGN CGREF1 CHGA CHGB CHI3L1 CHL1 CHMP1A CHMP4B CHMP5 CHODL CHPF CHRD CHRDL1 CHRDL2 CHST12 CHST14 CHST3 CHSY3 CIB1 CILP CILP2 CKAP4 CKB CLCA1 CLEC11A CLEC14A CLEC3B CLIC1 CLIC3 CLIC4 CLIC5 CLIC6 CLMP CLPS CLSTN1 CLSTN3 CLTC CLU CMPK1 CNDP1 CNDP2 CNN2 CNN3 CNPY2 CNTFR CNTN1 CNTN6 COG2 COL11A1 COL12A1 COL14A1 COL15A1 COL16A1 COL18A1 COL1A1 COL1A2 COL21A1 COL26A1 COL2A1 COL3A1 COL4A2 COL5A1 COL5A2 COL5A3 COL6A1 COL6A2 COL6A3 COL7A1 COL9A1 COL9A2 COLEC10 COLEC11 COLEC12 COMP COMT COPB2 COPE COPG1 COPS6 CORO1A COTL1 CP CPA1 CPA2 CPA4 CPAMD8 CPB2 CPE CPM CPN1 CPN2 CPNE3 CPPED1 CPQ CPS1 CPVL CPXM2 CPZ CRELD1 CRIM1 CRISPLD1 CRISPLD2 CRK CRNN CRTAC1 CRYAB CRYZ CSF1 CSF1R CSHL1 CSPG4 CSRP1 CST1 CST2 CST3 CST4 CST6 CSTA CSTB CTBS CTHRC1 CTNNA1 CTNNB1 CTRC CTSA CTSB CTSC CTSD CTSF CTSH CTSL CTSS CTSZ CUBN CUL3 CYCS CYP2W1 CYRIB CYTL1 DAG1 DBH DBI DCBLD1 DCBLD2 DCHS1 DCN DCPH1 DCUN1D1 DDAH1 DDAH2 DDR1 DDR2 DDT DECR1 DES DIAPH1 DIP2B DKK1 DKK3 DLD DLK1 DLK2 DLST DMBT1 DNAJC3 DNASE1 DNER DNPEP DPEP1 DPEP2 DPP3 DPP4 DPT DPYSL2 DSC1 DSC2 DSC3 DSG1 DSG2 DSG3 DSP DSTN DTX3L ECI1 ECM1 ECM2 EDA2R EEA1 EEF1E1 EEF2 EFCAB14 EFEMP1 EFEMP2 EFNA1 EFNA5 EFNB1 EFNB2 EGF EGFLAM EGFR EHD1 EHD2 EHD4 EIF3G EIF3K EIF4A1 EIF4A2 EIF4H EIF5A ELFN1 EMC10 EMILIN1 EMILIN2 ENDOD1 ENDOU ENG ENO1 ENOPH1 ENPEP ENPP1 ENPP2 ENPP3 ENPP7 ENTPD8 EPCAM EPHA1 EPHA2 EPHA4 EPHA5 EPHA7 EPHB2 EPHB3 EPHB4 EPPK1 EPS15L1 EPS8 EPS8L1 EPS8L2 EPS8L3 EPYC ERAP1 ERBB2 ERH ERO1A ERP44 ERVH48-1 ERVMER34-1 ESAM ESD ETHE1 EVPL EXT1 EXT2 EXTL2 EZR F10 F11 F11R F12 F13A1 F13B F2 F3 F5 F7 F9 FABP1 FABP2 FABP5 FABP6 FAH FAM151A FAM171A1 FAM20A FAM20B FAM20C FAM3B FAM3C FAM3D FAP FASN FAT2 FAT4 FBLN1 FBLN2 FBLN5 FBLN7 FBN1 FBN2 FBP1 FBXO2 FCGBP FCGR3B FCN2 FDPS FETUB FGA FGB FGFBP2 FGFR1 FGFR3 FGFR4 FGG FGL2 FKBP1A FKBP1B FKBP4 FLII FLNA FLNB FLNC FLOT1 FLRT2 FLRT3 FLT1 FMOD FN1 FOLH1 FOLR1 FOLR2 FRAS1 FREM1 FREM2 FRZB FSBP FSCN1 FSTL1 FSTL3 FTH1 FUCA1 FUCA2 FZD6 GAA GALC GALNT2 GALNT5 GALNT6 GALNT7 GANAB GAPDH GAS1 GAS6 GASK1A GASK1B GBA1 GBE1 GC GCHFR GCLM GCSH GDA GDF15 GDF6 GDI1 GDI2 GFRA2 GGACT GGCT GGH GGT5 GGT6 GHR GIPC2 GLA GLB1 GLG1 GLIPR2 GLO1 GLOD4 GLRX GLRX3 GM2A GMFB GNA11 GNA13 GNAS GNB1 GNB2 GNG4 GNLY GNPTG GNS GOLIM4 GOLM1 GOLM2 GOT1 GOT2 GP1BA GP2 GPC1 GPC3 GPC4 GPD1 GPD2 GPI GPLD1 GPRC5A GPRC5B GPRC5C GPX3 GRN GSN GSR GSS GSTO1 GSTP1 GUCA2A GUCA2B GUSB GXYLT1 H4C1 H6PD HABP2 HACD3 HAPLN1 HAVCR1 HAVCR2 HBA1 HBB HBD HBZ HDGF HDLBP HEBP1 HEBP2 HEG1 HEXA HEXB HGF HGFAC HK3 HLA-B HLA-C HMCN1 HMCN2 HMGCL HMOX1 HNRNPA2B1 HNRNPK HNRNPM HNRNPR HOPX HP1BP3 HPN HPRT1 HPX HRG HS6ST2 HSP90AA1 HSP90AB1 HSP90B1 HSPA13 HSPA4 HSPA5 HSPA8 HSPB1 HSPG2 HTRA1 HTRA3 HYOU1 ICAM1 ICAM2 ICAM5 ICOSLG IDH1 IDI1 IDS IFT80 IGDCC4 IGF2 IGF2R IGFALS IGFBP1 IGFBP2 IGFBP3 IGFBP4 IGFBP5 IGFBP6 IGFBP7 IGFBPL1 IGFL2 IGSF1 IGSF10 IL18 IL1R1 IL1R2 IL1RAP IL1RN IL33R IL36RN IL6R IL6ST ILF2 ILF3 INAFM2 INHA INHBA INSL4 IQGAP1 IQGAP2 ISG15 ISLR ISM1 ISM2 ISOC1 IST1 ITFG1 ITGA1 ITGA5 ITGAV ITGB1 ITGBL1 ITIH1 ITIH2 ITIH3 ITIH4 ITIH5 ITLN1 ITM2B IVL JAG1 JAM2 JMJD7 JPT1 JUP KAZALD1 KCTD12 KIF23 KIRREL1 KLK10 KLK11 KLKB1 KNG1 KREMEN1 KRT6B KTN1 L1CAM LALBA LAMA2 LAMA3 LAMA4 LAMA5 LAMB1 LAMB2 LAMB3 LAMC1 LAMC2 LAMC3 LAP3 LAYN LBP LCAT LCN1 LCN15 LCN2 LCP1 LCT LDHA LDHB LDLR LDLRAD3 LEP LEPR LGALS1 LGALS3 LGALS3BP LGMN LIFR LIPA LIPF LIPH LMAN1 LMAN2 LMNA LMNB1 LMNB2 LMO7 LOX LOXL1 LOXL2 LOXL3 LRG1 LRP1 LRP11 LRP2 LRP3 LRP8 LRRC15 LRRC19 LRRC4B LRRN4 LSAMP LSP1 LSR LTA4H LTBP1 LTBP2 LTBP4 LTF LUM LY6G6C LY75 LYN LYPD2 LYPD3 LYVE1 LYZ LZIC MAB21L4 MACROH2A1 MADCAM1 MAMDC4 MAN1A1 MAN1B1 MAN2A1 MAN2A2 MAN2B1 MAN2B2 MANBA MAPK1IP1L MARCKS MASP1 MASP2 MAT2A MATN2 MATN3 MATN4 MB MBL2 MCAM MCFD2 MDH1 MDH2 MDK ME1 MEGF10 MEGF6 MEGF8 MEGF9 MELTF MEP1A MERTK MET METRNL MFAP4 MFGE8 MGAM MGAT1 MGAT2 MGAT5 MGP MIEN1 MINPP1 MLEC MME MMP1 MMP10 MMP19 MMP2 MMP7 MMP9 MMRN1 MMRN2 MOGS MRC1 MRC2 MSLN MSN MST1 MSTN MUC1 MUC12 MUC13 MUC16 MUC2 MUC4 MUC5AC MUC5B MUC6 MVB12A MXRA5 MXRA8 MYBPH MYDGF MYH10 MYH14 MYH9 MYL6 MYO15B MYO1A MYO1C MYO1D MYO7B MYOC MYOF MYRF NAALAD2 NAGA NAGK NAGLU NAMPT NAPA NCAM1 NCAM2 NCCRP1 NCKAP1 NCSTN NDRG1 NDRG2 NDUFAB1 NECTIN1 NECTIN2 NECTIN4 NEGR1 NENF NEO1 NEU1 NFASC NGFR NHERF1 NHLRC3 NIBAN2 NID1 NID2 NIT1 NIT2 NME1 NOG NOTCH3 NOTUM NPC1L1 NPC2 NPDC1 NPNT NPTXR NRCAM NRP1 NRP2 NSFL1C NT5C2 NT5E NTM NUCB1 NUCB2 NUDT5 NUMA1 NUTF2 OAF OBP2A OGFOD3 OGN OLFM1 OLFM4 OLFML2A OLFML3 OMD ORM2 OS9 OSBP OSMR OTUB1 OXSR1 P4HA1 P4HA2 P4HB PAEP PAFAH1B2 PAICS PAIP1 PALM PALS1 PAM PAMR1 PAPLN PAPPA PAPPA2 PARK7 PBDC1 PBLD PCBP1 PCBP2 PCDH1 PCDH10 PCDH12 PCDH18 PCDH7 PCDH8 PCDHB12 PCDHGC3 PCMT1 PCOLCE PCSK1N PCSK6 PCSK7 PCSK9 PCYOX1 PDAP1 PDCD10 PDCD1LG2 PDCD6 PDCD6IP PDGFB PDGFRA PDGFRB PDIA3 PDIA4 PDIA6 PDLIM3 PDLIM5 PDZK1 PEBP1 PENK PEPD PFKL PGAM1 PGC PGD PGK1 PGLS PGLYRP1 PGLYRP2 PGM1 PGM2 PHGDH PHYHD1 PI16 PIGR PIK3C2B PIK3IP1 PILRA PITPNA PKM PKP3 PLA2G15 PLAA PLAUR PLBD2 PLCD1 PLEC PLG PLIN3 PLOD1 PLOD2 PLOD3 PLS3 PLSCR1 PLSCR3 PLTP PLXDC2 PLXNA1 PLXNB2 PLXND1 PNP PODXL2 POFUT4 POLR2I POMC POMGNT1 PON1 PON2 PPBP PPIA PPIB PPL PPP1R14A PPP1R14B PPT1 PRAP1 PRCP PRDX1 PRDX2 PRDX5 PRDX6 PREP PRG2 PRG4 PRH1 PRKAR1A PRKCSH PRKG2 PRL PRLR PRNP PROC PROCR PROM1 PROM2 PROS1 PROZ PRSS22 PRSS23 PRSS35 PRSS8 PRTG PRTN3 PSAP PSCA PSG1 PSG2 PSG5 PSG6 PSG9 PSMA1 PSMA4 PSMA5 PSMA6 PSMB2 PSMB3 PSMB4 PSMB5 PSMD10 PSMD2 PSMD3 PSMD5 PSME1 PSMF1 PSPH PTBP1 PTGDS PTGR1 PTK7 PTPA PTPN6 PTPRD PTPRF PTPRG PTPRJ PTPRK PTPRM PTPRS PTPRZ1 PTTG1IP PTX3 PVR PXDN PYCARD PYGB PYGL PZP QPCT QPRT QSOX1 QSOX2 RAB10 RAB14 RAB18 RAB3D RAB5B RAB7A RACK1 RAD23B RAI14 RALA RALB RAP1A RAP1B RARRES1 RARRES2 RARS1 RBP1 RBP4 RCN1 RCN3 RDX RECK REG1A REN RGMA RGMB RGS10 RHOG RNASE1 RNASE2 RNASE4 RNASET2 RNF150 RNF20 RNH1 RNPEP ROBO1 ROBO2 ROBO4 ROR1 RPIA RPL12 RPL15 RPL23 RPLP0 RPLP2 RPN2 RPS12 RPSA RRBP1 RSU1 RTN4R RUVBL2 S100A1 S100A10 S100A11 S100A13 S100A14 S100A16 S100A6 S100A8 S100A9 S100P SBSN SBSPON SCARB2 SCARF2 SCEL SCFD1 SCGB1A1 SCGB2A1 SCGB3A1 SCGB3A2 SCIN SCPEP1 SCRN2 SCUBE1 SCUBE2 SDC1 SDC4 SDCBP SDCBP2 SDF4 SEC31A SECTM1 SELENBP1 SELENOP SELL SEMA3A SEMA3B SEMA3F SEMA3G SEMA4A SEMA4B SEMA4C SEMA6A SEMA6D SEMA7A SERBP1 SERPINA1 SERPINA10 SERPINA3 SERPINA4 SERPINA5 SERPINA6 SERPINA7 SERPINB1 SERPINB10 SERPINB12 SERPINB13 SERPINB2 SERPINB3 SERPINB4 SERPINB5 SERPINB6 SERPINB7 SERPINB9 SERPINC1 SERPIND1 SERPINE1 SERPINE2 SERPINF1 SERPINF2 SERPING1 SEZ6L2 SFN SFRP2 SFRP4 SFTPB SFTPD SGCE SGSH SH3BGRL SH3BGRL2 SHBG SHISA5 SI SIAE SIGLEC1 SIL1 SKP1 SLC13A2 SLC15A1 SLC1A1 SLC22A9 SLC2A1 SLC34A2 SLC38A10 SLC3A1 SLC3A2 SLC44A1 SLC44A2 SLC44A4 SLC5A1 SLC5A9 SLC6A19 SLCO4C1 SLIT2 SLIT3 SLITRK5 SLK SLPI SLURP1 SMIM22 SMIM5 SMPDL3B SNAP23 SNX18 SNX6 SOD1 SOD2 SOD3 SORD SORT1 SPARC SPARCL1 SPESP1 SPINK5 SPINT1 SPINT2 SPON1 SPON2 SPP1 SPRING1 SPRR1A SPRR1B SPRR3 SPTAN1 SPTBN1 SRI SRPX SRPX2 SSC5D ST14 ST3GAL1 ST6GALNAC1 ST8SIA4 STAB1 STC1 STC2 STEAP4 STIP1 STK10 STMND1 STOM STX12 STX7 STXBP2 SULF2 SULT2A1 SUMF1 SUSD2 SUSD5 SVEP1 SWAP70 SYNCRIP TACSTD2 TAGLN TAGLN2 TALDO1 TAX1BP3 TBCA TCN1 TCN2 TEK TENM3 TF TFF1 TFF2 TFF3 TFPI TFPI2 TGFBI TGFBR3 TGM2 TGOLN2 THBD THBS2 THBS3 THBS4 THY1 TIE1 TIMP1 TIMP2 TINAGL1 TJP1 TKFC TKT TLN1 TLN2 TLR2 TM4SF20 TM9SF3 TMBIM1 TMC4 TMC5 TMED4 TMED7 TMEM132A TMEM132C TMOD3 TMPRSS11B TMSB10 TMSB4X TNC TNFRSF11A TNFRSF14 TNFRSF19 TNFRSF1A TNFRSF21 TNFRSF8 TNXB TP53I3 TPD52L2 TPI1 TPK1 TPM1 TPM3 TPM4 TPPP3 TPR TPST2 TREML1 TRHDE TRIOBP TRIP10 TSG101 TSKU TSN TSPAN6 TSPAN8 TTLL12 TTN TTR TTYH3 TUBA4A TUBB8 TWF1 TWF2 TWSG1 TXN TXNDC12 TXNDC16 TXNDC5 TXNL1 TXNRD1 TYMP TYRO3 UBA1 UBA6 UBE2G1 UBE2K UBE2L3 UBE2N UCHL3 UGGT1 UGP2 ULBP3 UMOD UNC5B UPK1A UPK1B UPK3BL1 USH1C USO1 VAMP8 VANGL1 VASN VAT1 VCAM1 VCAN VCL VCP VEGFC VIL1 VIM VLDLR VMO1 VNN1 VPS26A VPS28 VPS35 VPS37B VPS37D VSIG2 VSIG4 VSTM2L VTA1 VTN VWA1 VWA7 VWF WARS1 WDR1 WFDC2 WFDC3 WNT11 WNT2 WNT6 XAGE2 XDH XPNPEP1 XPNPEP2 XRCC5 XRCC6 XYLT1 XYLT2 YKT6 YWHAB YWHAE YWHAG YWHAH YWHAQ YWHAZ ZFHX4 ZG16B ZNF185 ZNF655

Column: 12967_2021_2996_MOESM1_ESM.xlsx-ITRAQ_proteinGroups-Gene_names
Caption: Proteomics analysis has identified nearly 2000 proteins in AF during the past 20 years [**1**]  Additional file 1. Human AF protein groups
Genes (158): A1BG A2M ABCF1 AFM AFP AGRN AGT AHSG AMBP ANPEP ANXA1 APOA1 APOA2 APOA4 APOC3 APOD APOH AZGP1 B2M BMP1 BPIFA1 C2 C3 C5 C7 C8B C8G C9 CAST CD163 CD248 CD59 CDH11 CDH13 CFB CFD CFH CFI CLCA1 CLU COL15A1 COL1A1 COL1A2 COL3A1 COL5A1 COL6A1 COL6A3 CP CPB2 CST3 CST6 CSTB DAG1 DCN DKK3 DLK1 DMBT1 DSG2 ECM1 EFEMP1 F12 F2 FAM3C FBLN1 FCGBP FETUB FGA FGB FGG FLT1 FN1 FSTL1 GC GOLM1 GPX3 HBA1 HBB HLF HP HPX HRG HSPG2 IGF2 IGFBP1 IGFBP2 IGFBP3 IGFBP4 IGFBP7 ISLR ITIH1 ITIH2 ITIH4 KNG1 LBP LCN2 LCP1 LGALS1 LGALS3BP LRG1 LUM LYVE1 MEP1A MSLN MUC5AC MUC5B NID2 NOTUM NPC2 OGN OLFML3 ORM1 P4HB PAEP PFN1 PGK1 PGLYRP2 PI16 PLG PLTP PRG2 PRKCSH PRL PTGDS RBP4 RPL5 S100A11 SERPINA1 SERPINA3 SERPINA4 SERPINA6 SERPINA7 SERPINC1 SERPIND1 SERPINE2 SERPINF1 SERPINF2 SERPING1 SFTPB SHBG SI SLPI SOD1 SPARC SPON1 SPP1 SPRR3 SRPX TF TGFBI TIMP1 TNXB TTR TXN VASN VIM VTN WFDC2 YIPF3
